Paper: PMC4501036
Source: Rummagene, which extracts columns of genes from supplementary tables. Genes are given as human symbols even where the study used another organism, and not in the table's order.

Column: v1.xml-Table_2-Unnamed_0
Genes (11): CD14, CD22, CD34, CD4, CD5, CD8A, CR2, ITGB2, ITGB3, KIT, MPO
